Paper: PMC10914623
Source: Rummagene, which extracts columns of genes from supplementary tables. Genes are given as human symbols even where the study used another organism, and not in the table's order.

Column: 41380_2023_2257_MOESM4_ESM.xlsx-DEG_list-Differential_expression_analysis_was_carried_out_using_DESeq2_with_pairwise_comparison
Genes (26): ANXA4, APH1A, ARHGEF28, BAIAP2, C8orf34, CPEB3, DNAH8, ELL2, FASN, HR, HYAL2, ITGA7, ITSN2, LCN2, LMTK1, MROH1, NPY, PPP1R15A, RIPOR3, SLA, SLC41A3, SLITRK5, SRL, UQCC1, VWA3B, YPEL1
